Paper: PMC6499660
Source: Rummagene, which extracts columns of genes from supplementary tables. Genes are given as human symbols even where the study used another organism, and not in the table's order.

Column: nihms-1515857.nxml--Gene
Caption: protein p63 (TP63, Spearman’s R = 0.54, Pearson’s R = 0.46, p < 0.00001, **Table 1**)  Genes with highest correlation with ATDC mRNA expression in TCGA bladder urothelial carcinoma samplesPVRL1GJB5PERPJUPFAT2SFNGJB3LYPD3PKP1KRT5DUSP7PKP3HES2RHOVFRMD8BICD2SEMA4BFAM83AKRT16CMIPTTC22DSC3ZNF750BARX2ARHGEF 4TP63RIPK4KCTD1KRT6ADSP
Genes (29): BARX2, BICD2, CMIP, DSC3, DSP, DUSP7, FAT2, FRMD8, GJB3, GJB5, HES2, JUP, KCTD1, KRT16, KRT5, KRT6A, LYPD3, NECTIN1, PERP, PKP1, PKP3, RHOV, RIPK4, SACK1A, SEMA4B, SFN, TP63, TTC22, ZNF750
